Paper: PMC9185890
Gene lists read by software from the paper's tables and supplementary files (Rummagene). Names were converted to human gene symbols, whatever the organism studied; row order is not kept.

Column: 40364_2022_390_MOESM3_ESM.xlsx-Sheet1-Unnamed_1
Caption: Glyco-CSC surfaceome dataset in more than half of the primary patient samples investigated (Fig. **3**)  Additional file 3: Table S3. AML Surfaceome and gene expression values from healthy tissues
Genes (568): ABCA1, ABCC4, ACE, ACKR3, ACP2, ACTA1, ACTG1, ADAM10, ADAM15, ADAM17, ADCY3, ADCY9, ADGRA2, ADGRE2, ADGRE5, ADGRL2, AHNAK2, AIP, ALCAM, ANGPTL7, ANO6, ANPEP, ANTXR1, APMAP, AQP1, ART3, ASAH1, ASPM, ATG9A, ATP1A1, ATP1B1, ATP1B2, ATP1B3, ATP2B2, ATP5F1B, ATP6AP1, ATRN, AZU1, B3GALT6, B3GNT2, B4GALT3, BARHL1, BASP1, BAZ2B, BCAM, BPNT2, BSG, BST1, BST2, BTN2A1, C19orf38, C1S, C1orf159, CACNA2D1, CADM1, CALR, CAP1, CCDC73, CCT5, CD101, CD109, CD14, CD151, CD163, CD180, CD1A, CD1D, CD200, CD209, CD244, CD276, CD302, CD33, CD34, CD36, CD37, CD38, CD4, CD40, CD44, CD47, CD48, CD53, CD55, CD58, CD59, CD6, CD63, CD68, CD69, CD7, CD70, CD72, CD74, CD81, CD82, CD84, CD96, CDC50A, CDCP1, CDH2, CDH9, CELSR1, CFAP43, CFL1, CHPF2, CHST12, CKAP4, CLDND1, CLEC12A, CLEC2B, CLPTM1, CNNM2, CNNM3, CNNM4, CNR2, COLGALT1, COMT, CORO1A, CPD, CPM, CPVL, CR1, CREG1, CRTAP, CSF2RA, CSPG4, CSPG5, CTSC, CTSD, CTSG, CXorf58, CYBB, CYSLTR1, DAG1, DCBLD1, DEFB104A, DEPDC1B, DES, DPP4, DSC2, DSG2, ECE1, EEF1A1, ELANE, ELFN1, EMB, EMC1, EMILIN1, EMP1, EMP3, ENG, ENTPD1, EPHA2, EPHB3, EPX, ERAP2, ESYT2, EVI2A, F11R, F2R, F2RL3, F3, FAM174B, FAM234A, FAP, FAS, FASN, FAT1, FCAR, FCGR1A, FCGRT, FGA, FGD1, FGL2, FKBP10, FKBP9, FLRT1, FLT3, FN1, GAPDH, GGT1, GGT5, GGTLC1, GGTLC2, GLB1, GLMP, GNAI2, GNB1, GNB2, GNPTAB, GNS, GOLM1, GOLM2, GPC1, GPNMB, GRB10, GUSB, HEXA, HHIPL2, HLA-A, HLA-B, HLA-C, HLA-DPA1, HLA-DPB1, HLA-DQB2, HLA-DRA, HLA-DRB1, HLA-DRB3, HMCN1, HNRNPA1, HNRNPK, HRH1, HS2ST1, HSP90AA1, HSP90AB1, HSP90B1, HSPA2, HSPA5, HSPA8, HSPA9, HSPD1, HYAL2, HYOU1, ICAM1, ICAM2, ICAM3, ICOSLG, IFNAR1, IFNAR2, IFNGR1, IFNGR2, IGF1R, IGF2R, IGSF3, IGSF6, IGSF8, IL10RB, IL17RA, IL18R1, IL1RAP, IL27RA, IL2RG, IL31RA, IL3RA, IL6R, INSR, ITGA1, ITGA2, ITGA3, ITGA4, ITGA5, ITGA6, ITGA7, ITGAD, ITGAE, ITGAL, ITGAM, ITGAV, ITGAX, ITGB1, ITGB2, ITGB7, JAG1, KCNA3, KCND3, KCNE3, KEL, KIAA0319L, KIRREL1, KLRG1, LAIR1, LAMC1, LAMP1, LAMP2, LAMP5, LGALS3BP, LGSN, LILRA1, LILRA2, LILRA3, LILRB1, LIMCH1, LMBRD1, LMF2, LNPEP, LPAR4, LPAR5, LRFN1, LRP1, LRRC8A, LRRC8B, LTB4R, LTBR, LTK, LY75, LY86, LY9, LYN, M6PR, MAN2A1, MAN2A2, MAN2B1, MASTL, MCEMP1, MDC1, MERTK, MFAP3, MFAP3L, MIA3, MICA, MILR1, MPEG1, MPO, MPZL1, MPZL2, MRC2, MRE11, MRPL49, MSLN, MTDH, MYH7B, MYH9, NCAM1, NCAM2, NCR3LG1, NCSTN, NECTIN1, NEGR1, NLRC4, NMUR1, NOL8, NOMO1, NOMO2, NOMO3, NOTCH1, NPC1, NPR3, NPTN, NRP1, NRROS, NSMAF, NT5E, NTSR1, NUP210, OR2A2, OR4N2, OSCAR, OSMR, OSTM1, P2RX1, P2RX4, P2RX7, P2RY11, P2RY2, P2RY8, P3H1, P4HA1, PACC1, PCDH20, PCDH9, PCM1, PCYOX1, PDE4B, PDE6C, PECAM1, PIEZO1, PIGN, PIGS, PIGT, PIK3R2, PILRA, PKHD1L1, PLAUR, PLD3, PLD4, PLEKHM3, PLOD3, PLP2, PLTP, PLXNA1, PLXNB2, PLXNC1, PLXND1, PODXL, PODXL2, POGLUT3, PON1, PON2, PPP1CC, PRAMEF7, PRAMEF8, PRDX3, PRNP, PROM1, PTGDR2, PTGER4, PTGFRN, PTK7, PTPN6, PTPRC, PTPRF, PTPRJ, PVR, RAB21, RACK1, RAI14, RCE1, RECK, REDIC1, RET, RNF13, RNF19A, ROR1, RPF2, RPL18A, RPN1, RPN2, RUFY2, RYR1, S1PR2, S1PR4, SCARB1, SCARB2, SDK1, SEL1L, SEL1L3, SELL, SELPLG, SEMA4A, SEMA4C, SEMA4D, SEMA7A, SENP2, SERBP1, SEZ6L2, SHANK2, SIDT2, SIGLEC5, SIGLEC6, SIGLEC7, SIGLEC9, SIL1, SIRPA, SIRPB1, SIRPB2, SIRPG, SLAMF6, SLC11A2, SLC12A2, SLC12A6, SLC12A7, SLC12A9, SLC15A4, SLC1A3, SLC1A4, SLC22A16, SLC22A4, SLC22A5, SLC25A11, SLC25A3, SLC25A31, SLC25A4, SLC25A5, SLC25A6, SLC26A2, SLC29A1, SLC2A1, SLC2A9, SLC36A4, SLC39A10, SLC39A14, SLC39A6, SLC3A2, SLC43A1, SLC43A3, SLC44A2, SLC45A4, SLC46A1, SLC4A7, SLC6A8, SLC6A9, SLC7A1, SLC7A5, SLC8B1, SLC9A7, SLCO3A1, SLCO4C1, SLITRK3, SLITRK4, SMPDL3B, SOCS4, SORL1, SORT1, SPPL2A, SPPL2B, SRSF3, SSR1, SSR2, ST14, ST3GAL1, STIM1, STPG3, STT3A, STT3B, SUCO, SULT1C2, SUMF1, SUN2, SURF4, SUSD1, SYNJ2, SYPL1, TBXA2R, TENM3, TFR2, TFRC, TGFB1, TGFBR1, TGOLN2, THBD, TIMP1, TLR2, TLR4, TLR8, TM2D1, TM9SF1, TM9SF3, TMED10, TMED4, TMED9, TMEM106B, TMEM181, TMEM245, TMEM43, TMEM87A, TNFRSF4, TNFSF13B, TNFSF4, TOR1B, TOR3A, TOR4A, TPBG, TPP1, TREML2, TRIM46, TSPAN13, TSPAN3, TSPAN31, TSPAN4, TTLL5, TTYH3, TXNDC15, TYRO3, UBB, UBC, UBTFL1, UNC5B, UNC5C, VAMP8, VDAC1, VIM, VNN1, VSIR, XRCC5, ZNF100, ZNF844, ZNF99

Column: 40364_2022_390_MOESM3_ESM.xlsx-Sheet1-Unnamed_2
Caption: Glyco-CSC surfaceome dataset in more than half of the primary patient samples investigated (Fig. **3**)  Additional file 3: Table S3. AML Surfaceome and gene expression values from healthy tissues
Genes (123): ACE, ADAM10, ADGRE2, ALCAM, ANPEP, ATP1B3, BCAM, BSG, BST1, BST2, CD101, CD109, CD14, CD151, CD163, CD180, CD200, CD209, CD244, CD276, CD302, CD33, CD34, CD36, CD37, CD38, CD4, CD40, CD44, CD47, CD48, CD53, CD55, CD58, CD59, CD6, CD63, CD68, CD69, CD7, CD70, CD72, CD74, CD81, CD82, CD84, CD96, CDCP1, CDH2, CR1, CSF2RA, DPP4, ENTPD1, F11R, F3, FAS, FCAR, FCGR1A, FLT3, GGT1, ICAM1, ICAM2, ICAM3, ICOSLG, IFNGR1, IGF1R, IGF2R, IGSF8, IL17RA, IL18R1, IL2RG, IL3RA, IL6R, INSR, ITGA1, ITGA5, ITGA6, ITGAE, ITGAV, ITGB1, ITGB2, JAG1, KEL, LAIR1, LAMP1, LAMP2, LRP1, LY9, MRC2, NCAM1, NECTIN1, NRP1, NT5E, PECAM1, PLAUR, PLXNC1, PRNP, PROM1, PTGDR2, PTGFRN, PTPRC, PTPRJ, PVR, SCARB1, SCARB2, SELPLG, SEMA4D, SEMA7A, SIGLEC5, SIGLEC6, SIGLEC7, SIGLEC9, SIRPB1, SIRPG, SLAMF6, TFRC, THBD, TLR2, TLR4, TLR8, TNFRSF4, TNFSF13B, TNFSF4

Column: 40364_2022_390_MOESM2_ESM.xlsx-Supplementary_Table_S2-Unnamed_1
Caption: panel. Interestingly, the largest number of excluded targets was eliminated during this last step (3**2**)  Additional file 2: Table S2. Shortlist of 76 putative targets
Genes (39): ACE, ADGRE2, CD244, CD276, CD33, CD37, CD38, CD4, CD40, CD58, CD70, CSF2RA, ENTPD1, FCGR1A, GGT1, ICAM1, ICAM2, ICOSLG, IGF1R, IGF2R, IL17RA, IL3RA, INSR, ITGAV, LAIR1, LRP1, MRC2, NCAM1, NECTIN1, NT5E, PLAUR, PTGFRN, PTPRJ, PVR, SELPLG, SEMA4D, SIRPB1, SIRPG, THBD
